Paper: PMC12071429
Gene lists read by software from the paper's tables and supplementary files (Rummagene). Names were converted to human gene symbols, whatever the organism studied; row order is not kept.

Column: cells-14-00657.nxml-Table_1-Gene
Genes (9): BGLAP, BMP2, BMP4, CBFB, GAPDH, NES, NOTCH1, NOTCH2, RUNX2
